Paper: PMC6971155
Source: Rummagene, which extracts columns of genes from supplementary tables. Genes are given as human symbols even where the study used another organism, and not in the table's order.

Column: 18_2019_Article_3262.nxml--Cyclin
Caption: also been implicated in key cellular processes that have been attributed to canonical cyclins [**1**]  Main functions of atypical cyclinsCABLES1CABLES2CCNG1CCNG2CCNICCNI2CCNOCCNPCCNYCCNYL1CNTD1
Genes (11): CCNO, CABLES2, CABLES1, CCNYL1, CNTD1, CCNI, CCNY, CCNG2, CCNP, CCNG1, CCNI2
